Paper: PMC10839776
Gene lists read by software from the paper's tables and supplementary files (Rummagene). Names were converted to human gene symbols, whatever the organism studied; row order is not kept.

Column: main.nxml-Table_2-Gene_Symbol
Genes (15): B4GALNT1, CFD, GJC2, GNG11, HGH1, HLA-DRA, HLA-DRB3, KCTD8, MARVELD1, ONECUT2, PPBP, PTF1A, SERPINB12, SOWAHD, SOX17
